Source: Rummagene, which extracts columns of genes from supplementary tables. Genes are given as human symbols even where the study used another organism, and not in the table's order.

Genes (1202): GNL3L, ECT2, ASXL3, SAFB, PDS5A, FNBP1L, EIF5B, ATXN2, RPAP2, ILKAP, RALBP1, PPP1CC, SPTY2D1, PAK4, TACC3, N4BP1, TUBA4A, ASF1B, DGKK, ULK1, PLEKHG4, FBXW8, RRP36, MTMR4, NAP1L4, STC2, TAF9B, PPM1G, BCR, BCLAF1, HMGXB4, ORC1, NAP1L1, FANCE, MAPK6, RABL6, KMT2D, ANKRD11, AHNAK, SMPD4, MTDH, TMPO, NUP153, E2F2, LRCH1, NUDC, HTT, ZNF607, GOLGA2, TRA2B, RPP38, SIN3A, CKB, NCOA3, NCOA5, EEF2, HJURP, XPC, MED19, HDGFL2, LRRFIP1, RLF, SLC3A2, STMN1, CDC23, ICE1, DENR, JPT1, PNN, BRCA1, NCAPG, PCM1, POU2F1, ILF3, BPTF, COPS3, PTTG2, RABGAP1, PNISR, SMARCAD1, CIC, RPL30, EEF2K, DCLRE1A, PLA2G4A, PAK1IP1, DOT1L, ZC3H13, DPYSL2, CTU2, HNRNPF, CDC6, NF2, SRSF8, EPN3, SLF2, DMWD, LIG1, SACK1H, CDC20, LMNA, RBM14, SLBP, NKRF, RBBP6, THRAP3, ERCC5, DSN1, INCENP, RANBP1, MYH9, NUP50, SNRPA1, DNTTIP2, NCOA7, GON4L, NBN, DCAF1, IVNS1ABP, SCEL, TLK1, TRIM28, SLC19A1, RRP9, VASP, DNM1L, CLCC1, TPMT, SETD2, RAI1, GALR2, PITPNM1, POGZ, ARVCF, SUMO2, GAL, ESCO2, RAD21, CDCA8, ARHGEF11, POLR2A, ZBTB38, NHSL3, GRB7, STEAP1, SMC3, CEBPD, PLPP2, DLG5, CDK2, ZNF574, ZNF280C, HEATR6, BORA, BOLA1, EXO1, UBTF, ZC3H11A, TOPORS, DDB2, PALM, RRP8, PHAX, ADD3, SEC24B, NCS1, CCDC86, ZNF770, PLEK2, SLC4A7, LYN, RPA1, RECQL4, FZD6, WARS1, PWP1, NHS, KIF11, MAGEB2, CCNB2, TEX2, TICRR, FTSJ3, ANLN, MBP, UTP14A, NIBAN2, COL19A1, RPL34, ZYX, MARVELD2, ZMYM4, BRWD3, CHORDC1, TJAP1, USP10, FUBP3, RERE, LIN54, MTA1, PARN, POLR3G, PLEC, MMGT1, WASF2, WASHC2A, CHAF1A, KXD1, OPTN, PHF3, SRSF11, NUP107, ZMYND8, NCBP3, USP31, LEMD3, TSEN54, CLK2, SELENOS, NTSR1, PABIR2, SBNO1, ZBTB35, DSP, PAK1, NOC2L, UBE2O, PRR12, RBM34, FOXM1, CNOT12, PAM, BCAS3, OBI1, CDK1, EIF4B, ABLIM1, AFDN, SLMAP, RASAL2, AKAP11, RBBP5, ANKRD17, ZNF629, MIS18A, CEP68, STIP1, PRP4K, PSMG1, ISCU, PBK, HIRIP3, ZNF219, PTPRF, EPB41L1, SLC12A6, NOP56, BAG3, NUP88, KRTCAP2, CCNYL1, MED12, NCOR2, FIP1L1, RCOR2, PKN1, ARID4B, TOR1AIP2, PPP2CA, PNPLA2, EXOC1, MNX1, TPD52, ATAD2B, ERBIN, TOMM22, HNRNPM, PPHLN1, FAM169A, NIFK, SMARCA4, ACLY, RBBP7, IMPACT, DDX24, ATAD2, RSF1, VRK3, TMEM184B, ASAP1, MAP4, KIZ, CASZ1, MAP1S, PLCL2, KDM3B, MAGED2, KIF15, NAB2, NSD2, DIDO1, RANGAP1, CCNL1, RBL1, DCAF15, RIF1, ST13, MIA2, CARMIL2, SMC6, RPS27, CCDC137, MIER3, DDX21, MARK3, MORC2, EMSY, ATRX, RBL2, TFDP2, USP1, ZNF597, CDH1, SKP2, FAM53B, SMARCC2, HELLS, GOLGB1, SCAF11, NCBP1, TANK, BYSL, POLA1, LGALS1, NUP210, INO80B, PHRF1, NPAT, SRSF4, E2F8, ARID5B, EPHA1, FAM161A, FBXO38, ERCC6L2, SASH3, CASP8AP2, DCP1B, PEX19, CBX4, TCF3, KIAA1671, SSB, BIRC6, EZR, MYO9B, NEK3, CTTNBP2NL, SCAF8, MAML1, DTL, PFDN5, TMEM185B, CCNE1, SRFBP1, TCF20, NAB1, HOOK1, FOSL1, SH3BP4, CCDC93, ARHGAP29, RNF14, RALY, HSPA4, MSL1, RNF31, CUL4B, ESS2, WNK2, CDCA2, ARHGEF5, MAPT, KRT18, MTUS1, IGF2R, RFC1, MGA, MCM3AP, ARHGEF16, SLC9A1, EGFR, PROSER2, DNMT1, XRCC1, YBX1, DDX20, AFAP1L1, RNF5, SNAPIN, UNG, RAB1A, KIF4A, SLC12A4, SATB2, ZSCAN29, RRP1B, ORC6, GTPBP1, SLC1A5, SYNCRIP, LZTR1, SLC39A6, BCL9L, NHSL1, DYNC1LI1, CHD8, NOP58, CEP250, TJP3, MYO18A, GPHN, TFDP1, MSH6, ZBTB48, PTBP3, SON, HAUS6, LARP7, DBR1, WWC2, RHBDF2, LPCAT2, DGCR8, AFAP1, KLC1, ACACA, MACROH2A1, ZNF516, HNRNPU, CDC25B, RSRC2, KAT7, IRS2, WRN, CRYBG1, TNS3, SMTN, SLC4A1AP, ZNF148, KIF18A, YBX3, KDF1, EHD2, FGD4, EIF3A, MED13, DSTN, F11R, BBC3, LRCH3, MLPH, DNAJC22, NDC1, BCOR, ASPSCR1, HAT1, ANXA2, DROSHA, TJP1, ASPM, OTUD4, MAST4, TP53I3, YAP1, WDR44, SYNRG, CLSPN, CHAF1B, PRPF40A, C2CD2L, HACD3, ZC3H18, FBXO28, DNAJC5, HCFC1, CDC25C, MPLKIP, EME1, WDTC1, F2RL1, PAK6, TRIM33, SYNJ1, RPS6, RPL19, TOP2A, AK9, RELB, FGFR4, TASOR, DCUN1D5, BCL2L13, SEMA6B, PDCD11, LARP1, FBXO46, IRF3, BCL9, TRMT44, SLC29A1, ZNF24, ARHGEF7, BUB1B, SSRP1, ELF2, AHCTF1, BACC1, STK26, FCHO2, E4F1, AKT1S1, MAP2, CASP2, SLAIN2, PDCD4, GPSM2, CDC42EP3, KIF23, TK1, AKAP17A, SESN2, MSL2, TACC2, WAPL, MCM4, UBE2T, RPS10, TRA2A, ZNHIT6, RNPC3, NUFIP2, PEX14, PRPF40B, STX18, INTS9, MICAL3, ASCC2, TMEM115, TRIM8, TAF4, GLYR1, OCIAD1, WEE1, NIPBL, KIAA1191, RBBP8, PXN, RUFY1, CENPC, CAD, TARBP2, BTRC, DPF2, CACTIN, RC3H2, ESF1, MDC1, PCNX2, NONO, DEAF1, WDR43, YEATS2, EPS8L2, RGS10, REEP1, NOL3, ZNF622, PTK2, GAK, ARHGEF18, MYBBP1A, RGPD3, ATXN2L, KIF14, TOP2B, CDK12, GRK6, KATNBL1, NUDCD3, NUF2, MCM2, WDR11, BLM, SHOX2, NFATC2IP, HYCC2, GLI4, SLC16A6, PHF20, SH3BP1, RYBP, STRIP1, ZC2HC1A, TERF2IP, DDX54, PSIP1, HMGA1, RIN1, ERRFI1, HNRNPD, ZNHIT3, YIPF1, ASPH, LIMA1, ZNF185, TRIO, WDR75, MTA3, PRR5, PPP1R12A, DNAJB6, MLF2, TEX15, GALNT5, RBM15B, TP53BP1, MCPH1, H1-10, LUZP1, LMO7, PRRC2B, CCDC97, ZKSCAN1, FGFR3, MACIR, TJP2, TMCO1, MNAT1, ZNF226, PRRC2C, TMEM209, RAB8A, RASSF3, GTF3C1, CRACD, CEP170B, SQSTM1, SLC7A1, ZFPM1, NOLC1, AP1AR, INTS13, NMT2, PCYT1B, AAGAB, NKTR, USP22, NMT1, MINK1, DDX42, AMBRA1, TMC5, RSL1D1, CEBPZ, PNPLA6, TBC1D13, LAD1, GOLM2, ATF7IP, HNRNPUL1, ANAPC1, POM121, NFRKB, AMPD2, HUWE1, EHD4, ZNF696, ARK2N, ZZZ3, GFPT1, EIF2AK4, PPP4R2, DSC2, ADCY3, SH3BP5, HNRNPA3, DENND1A, GPATCH1, ZNF84, SSH1, INTS1, ZPBP2, SACS, HNRNPA1, PAPOLA, GTF3A, TCOF1, NDE1, ZBTB7A, DVL1, SPTBN1, MYO19, GOLM1, RBM23, RANBP10, NMD3, ZNF777, DICER1, EIF2B4, BRD7, TUBA1B, RREB1, ACBD5, CNP, CTNND1, CFAP70, GTF2F1, GALNT7, SIK3, PALLD, ZSCAN2, MEPCE, FNIP1, NOP14, SLCO4A1, DDX46, RNH1, NES, PELO, CRYBG2, RPL18, PCYT1A, TSR3, HEATR1, C5orf24, SRRT, SLC16A10, SURF6, IQSEC1, SLC1A3, PPP6R3, SRRM1, SCRIB, CCNY, SIRT6, TTF1, PRAG1, MKNK2, AKAP12, LPIN2, EZH2, FANCI, NOP2, SH2B3, CD44, KNL1, GPKOW, TCF7L2, PHC3, PKM, OXR1, REG4, UCKL1, PTPN2, ALS2, ORC2, PPP1R16A, ABHD15, CIBAR1, FTH1, KLC2, TPR, CDC42EP4, TNFRSF21, CAPRIN2, DOCK7, ZNF513, COBL, REEP3, CEP131, LTV1, KANK1, PPP1R13L, ASH2L, PPP6R2, ZNF860, OGA, UBAP2L, EHD1, MPHOSPH10, PRKAB1, MACF1, CEP55, NUP35, RBM6, RGS3, DDX10, CWC25, RAD51AP1, RER1, PPID, KHSRP, AVL9, SCD, TXLNA, RRAGD, ACIN1, MAP7D1, RRP12, RAI14, SIPA1L1, CLMN, AKAP1, H2AX, POLR2M, SCHIP1, USP36, CHAMP1, RAD18, HNRNPH1, POLR1F, ABCF1, TP53, ZNF592, CENPF, PALM2AKAP2, DLGAP5, DST, GTSE1, DCAF6, FLNC, CDK11B, CD2AP, DIAPH3, SRSF9, MAP3K2, BICDL2, ZNF184, LIMD1, SNRPC, NRDC, NPM1, JUND, ARID1A, SRP72, LIMCH1, OSBPL8, GPS1, SMARCA5, BAZ2A, GPATCH8, KIF1C, MKI67, FER, TLN1, NBEAL2, QSOX2, YY1, CPSF6, ARHGAP11A, GPAM, ZNF609, MYOF, CTCF, UBR4, EPHB2, RND1, ASIC1, ZC3HAV1, FLNA, TMEM131, CNOT3, CTTN, CDC42EP1, SH3PXD2A, MAP7D3, CDC42BPG, MFAP1, ATP7B, HNRNPUL2, RPS6KA3, ANAPC2, HMGA2, MAP4K3, RBM15, SCAPER, RIOK2, MTBP, CERS5, BCL2L11, TBC1D10A, RDH11, RBM25, MARCKSL1, OGFR, TRAPPC14, ADGRG6, TBC1D9B, GPRIN1, TPI1, HERC1, ZNF654, HNRNPDL, SERBP1, RBM12B, NCAPH, PML, C2CD2, POLR2C, HNRNPC, C9orf40, HSF1, SAMHD1, ETV6, POLA2, PRPF31, RAPGEF5, M6PR, ITPRID2, DBN1, IRS1, EMD, EI24, CHEK1, USP42, FYTTD1, PRKDC, ZNF608, CERS4, PPP1R12C, SFSWAP, MIB2, UTRN, ARHGAP21, PDCD5, EPHA2, SEC16A, CDKN1A, RBM3, FOXK2, RPL15, XRCC6, RNF216, GOLIM4, CARHSP1, VIPAS39, ZRSR2, PKP2, TTYH3, HDGF, TRIP12, CGN, NARF, MARCKS, PPP1R14C, REPS1, LMNB1, MTOR, TYRO3, RB1, REXO1, MAP7, PCBP2, NFKB1, LYAR, CCNT2, EHBP1, ZNF768, ZC3H14, MKNK1, ZBTB11, SSX2IP, FBXW11, GCFC2, AIFM1, CCNL2, RSBN1, KDM2A, CDCA7L, CYBA, MAP1B, BAG4, WDR3, SOS1, PRR11, DCLK1, NTHL1, MFSD11, CLTA, PPFIA1, TTC1, SPIN1, SOX9, MTMR3, PA2G4, TRIM25, XPO1, NSD3, PRKCD, NUFIP1, PAK2, STMN3, MCM9, SEC62, ATN1, GRWD1, BRPF1, CIZ1, MISP, STIM2, REEP4, TOP1, BOD1L1, SLC38A2, CDCA3, RHBDF1, CBX3, PIMREG, HMG20A, ING5, SRSF3, PPFIBP1, IFT38, BCLAF3, COG1, TLE5, RRBP1, SRRM2, TNRC18, FOSL2, LMNB2, GPRC5C, RPS6KC1, HID1, ERF, CDAN1, PRKRA, KPNA2, EML4, UBAP1, NDUFV3, KIF20A, RTN3, DMXL1, ADAR, BORCS5, ZBTB24, ARHGAP32, HMGCR, NUP214, FAM117B, SLC38A10, SKI, GPR39, SEPTIN2, PDLIM7, PHF6, RRP15, ZNF687, PITRM1, NUP98, AGFG1, RAD54B, DKC1, HNRNPA2B1, CCDC138, MDM2, FOXK1, DCBLD2, ARAF, KIF2C, MECP2, HNRNPK, NCAPD2, PDE12, ESPN, CDK16, ARHGAP19, SPAG1, ERCC6L, BUB1, LARP4B, PWWP2A, NASP, OFD1, UTP18, NFIL3, PKN2, COG5, POLE3, KDM5A, RECQL5, SPAG9, STARD13, SRP68, TNS4, MAD2L1, KATNA1, STAT3, PDS5B, GORASP2, EEF1D, SEC31A, BAZ1B, RBMS2, CHD1, ZNF787, MAP1A, ILRUN, RIC8A, DGKZ, UFD1, DZIP1L, DSG2, PNPLA7, PKP3, SLC20A2, LUC7L2, BRIP1, POLR1G, APC, TMEM245, SPEN, DBNL, MTFR2, PALM3, SMARCC1, CCDC9, LRBA, TLK2, CCDC6, NSRP1, SF3B2, CDKN1B, MELK, GTPBP4, PHAF1, MPHOSPH8, PLCB3, STIL, AMOTL1, SLC39A10, SHTN1, TAF7, NUCLEOLIN, TSC1, NSMCE4A, BUD13, PCF11, AP3D1, NOL12, HNRNPH3, HEBP2, TRMT1L, SLX9, RBM45, CEP43, ZC3H8, AHNAK2, YTHDC1, SVIL, ZDHHC5, TCEA1, HPS5, CAVIN1, EP400, MFF, RACGAP1, TGIF1, RBM5, ZRANB2, SHCBP1, TAOK1, SMG6, EIF2S2, MPZL1, MIDEAS, TP53BP2, SCAF1, ABLIM3, AJUBA, ZCCHC8, SIPA1L3, ARPP19, TOR1AIP1, OSBPL3, RBM42, ZNF142, MAPRE1, TBC1D4, ZFC3H1, CCAR2, NAV1, CKAP2, DLG1, CHERP, RRM2, HECTD1, MATR3, RANBP2, AKAP13
Column: ijbsv22p0500s2.xlsx-Table_S7-Unnamed_7

Paper: PMC12681934
